Source: Rummagene, which extracts columns of genes from supplementary tables. Genes are given as human symbols even where the study used another organism, and not in the table's order.

Genes (1007): NXPH2, RAB6D, AIG1, SLC10A4, HVCN1, CRTAP, FAM174A, HSD11B2, KCNIP4, ZHX3, ZNF596, VIP, KHDRBS1, PLAG1, LCAT, HIP1, SMO, MT1M, OGA, MBTPS2, CRYZL1, HDGF, NCALD, METTL6, RRAD, BMP1, DNAJC1, EZR, CGNL1, IARS1, ZNF395, NMNAT2, ITGA10, C2CD5, AQP11, NDE1, APBB3, JAZF1, FOXC1, NFIC, KIF13A, CIP2A, RBPMS2, WNT6, PLEKHA4, COX10, TMEM169, TRUB1, TGFB1I1, PARD3B, DNAJC19, MRGPRF, TUBB3, KLF15, CXXC1, MXD4, KIF9, MAL2, NALCN, CHST14, DOK1, MSI1, USP14, ADRA1D, ARHGEF10L, SLC6A12, SHKBP1, RAMP1, FZD9, HARBI1, CYRIB, SAMD4A, WDR81, CD47, RND2, GLOD4, TNIP2, NAA20, PPP2R2B, IMMT, LCN10, CAP2, ADAM33, FOXO4, BCAS2, CHST6, PGPEP1, AIFM3, PPP1CC, DAXX, ZNF319, PALM3, C5orf22, PXDC1, LSS, CMSS1, PPP1R1A, PROB1, RFLNB, TBL1X, TCF3, CASKIN2, TRIM66, COX18, LRRC1, MRPL15, SLC6A9, KIRREL2, MRPL42, KLHL17, PREX1, TASP1, SERTM1, LYRM1, RBM3, MRAS, UGGT2, SPR, MAFF, TYRP1, THOC7, PHLPP1, MRPL30, GSKIP, DENR, PSTPIP1, TRMT9B, HACE1, HSPB2, ATF7IP2, TM7SF2, RPGRIP1L, CSRP1, UNC5B, RAB3IL1, GIGYF2, TBC1D9, TM6SF1, MPST, FAM167B, HDIP1, RAB13, SASH1, DMXL2, LGI2, LRATD2, CCDC97, AQP6, PRKX, VEZF1, ZNF438, PPP1R14B, NAGLU, GOLT1A, CDA, MINDY1, PRLHR, LRP4, LYRM9, ADAT2, SRGAP1, C1QTNF5, PCP4, CEP68, WDR6, LRPPRC, SIGLEC1, IGSF3, PKN1, MAD2L1, MRPS9, SYS1, MSH2, LCLAT1, ROBO2, TBC1D24, TCEAL7, LRP5, B3GALNT1, GABARAPL1, PPARA, ITGA5, SCG2, FBXL7, TFAP2C, DIO3, CLDN15, A2ML1, CTDSP2, CHGB, HEY2, ZNF441, NDST3, TRIP10, USF2, TAF1D, PRR16, NAT16, CDK2AP1, TSPYL5, RELA, PHF21A, DOCK1, TERF2IP, COL5A3, NFIB, CENPB, OLFM4, SZRD1, CCNC, EMC4, STAT4, TMED1, ATOH8, TRIM9, KMO, DDX25, PXN, PSPC1, MEPCE, NUDT2, GOLT1B, ACP1, ARHGEF40, ARSG, GPR135, SLC20A1, NEU3, LRRC32, UBE2V1, NEK10, ANGPT1, ETV2, GPHN, TTC31, TARBP1, FBXO16, BEX2, MPPED2, ATP6V1D, NXN, RTCA, NOTCH4, ILK, MXI1, QDPR, RAB6A, CIAPIN1, ALOX12B, CCDC85C, LRRC40, FURIN, BTBD7, ZNF385A, RASGRF1, TEKT2, C2orf80, DMAC1, DENND2B, ZNF592, TWNK, TATDN3, TMC6, WWC3, MED12, CDK18, MTPAP, TMED4, BABAM2, VPS50, CLIP2, DPP6, PLXNB2, RNFT2, FARSB, HSPB1, CSK, KCNAB1, S100A6, ORC3, SLC32A1, CCN4, CAMKK2, PRMT8, ENAH, PNOC, CC2D1B, GIT1, MLIP, PLCB3, HYAL2, USP21, ITGB5, TATDN1, HMGN2, DTNA, CHP1, UQCRC2, NAF1, CMTM3, HACL1, ADAMTSL5, ZNF672, ANKRD42, ANPEP, PPP1R2, LETMD1, DAW1, FBXO2, KCNJ10, KAT6A, SNX33, FZD8, NHLRC3, FXYD5, MDGA1, ICA1, ID3, MBD3, POLA1, BBOF1, NACC2, GAREM2, BRWD1, HEXIM1, RAF1, FBLN7, TRIM8, FBXL2, ITPK1, FAM110D, PLCE1, DNM1L, PSMB2, KANK2, SP1, FYCO1, STXBP5L, PLAGL1, ZNF215, TMSB4X, CD151, SIRT5, CAB39L, ADORA2A, HAPLN1, PRX, CHCHD2, IFT140, PLCD3, KRT5, RUSF1, POLR3A, SLC44A5, SIDT1, YY1, MDH2, RHOQ, C11orf87, AP4B1, TM2D2, PCDH8, SERPINA5, CAVIN1, ZBBX, NUPR1, RFX8, GDF11, LTF, MOCS1, EMX2, ATP6AP2, P2RY2, RPH3A, EMILIN1, ZBTB12, LAMB2, MSTO1, MDH1, RPAIN, SLC12A7, CFAP263, TGIF1, RABGEF1, DHX57, GOLGA8B, KCTD13, PLEC, KIF5B, UCHL5, RCAN2, PARD3, CBX5, ABTB2, FBL, PAK1, RUFY1, OPA1, MAPK7, BEX3, GYPC, CLCA4, GPALPP1, CRH, KIF13B, NPNT, TCF7L1, EEF1AKMT2, SKP1, MFAP2, CDH9, CEP83, HNRNPH2, TDRKH, PGF, LPP, HMG20B, NFATC4, MECR, DCAF16, CHCHD7, SUB1, ITFG1, PCSK1, CSRNP1, PYGM, BBS7, SEC22A, DHRS4L2, BRD7, TBX6, SETD1A, TBP, NPFF, B9D1, YPEL4, PRSS16, FOXJ1, TLN1, RRAGB, NIT1, NDUFB5, ACTG1, SALL2, STAG2, FRAT2, FFAR4, GRIK1, CEP41, ABITRAM, LDLRAP1, MED29, UNC79, GJC1, DBI, ZNF768, SH2D5, NINJ1, NAP1L5, NMU, SH3PXD2B, UBTD1, TTC19, PLXNC1, ITPRIP, EPB41L3, MPC2, A4GALT, ITGA11, CDH26, TCEAL5, TLN2, CD200, HIGD1B, ARRDC2, PPP1R13L, CYB561A3, MOB3C, ARK2C, TMEM14B, C4B, DYNLT3, ADAM22, NIBAN2, FHIP1B, PGCKA1, SCRIB, COBL, NLK, DDOST, SMTN, EBNA1BP2, HSPA2, ZDHHC23, VEGFB, CDH23, UBLCP1, OR7C1, MT2A, CROT, PRMT2IP, DDHD1, R3HDM1, RBM11, NFKBIA, YKT6, HOMER3, PMS2, ABL1, ZNF467, TNS1, S100A4, RBM38, BCL2L1, TIPRL, TMEM184B, GPER1, PMS1, BAZ1B, SLC25A48, ARHGEF9, RPL15, ABCA5, RUFY2, TGFB1, VMA22, SPACA6, WFS1, TAX1BP3, SLC4A11, BAZ1A, CBLN4, POU3F2, ADIPOR2, EPCIP, FOXC2, ERLEC1, VPS8, GSDMD, TSPAN7, CMTM4, DDIT4, SOX12, KCTD11, IL36R, TSPO, CCDC69, BEND7, CCDC160, BTF3L4, PHF19, AP4S1, GSTA4, COA1, MAP4K4, POLDIP3, SYNE2, ATP5PB, GIPC3, KREMEN2, ASCL1, TSNAX, INPPL1, CELF6, TRPS1, FLII, TFCP2, SYDE1, TPD52L1, RFX2, DDAH2, MAPK8, PSD4, RGMA, PRELP, SLC38A2, PDGFRB, UNC119B, TNS3, C4orf33, CIC, PRR13, LY6G5C, KCNJ16, CSF1, NDFIP1, RHOC, SGTB, TMT1B, SGK1, PDCD6, SPECC1L, TRAF3IP2, MOB3A, RELCH, DDX39A, ST6GAL2, TMEM102, RHOJ, TAF3, KIAA1958, MAP3K13, TRIM23, RASAL2, NBEAL2, CARHSP1, PHYHD1, NFIA, AZGP1, DCLK1, FLT3LG, TM2D1, CYRIA, SORCS3, PTPRO, GAD2, ZWILCH, PRPF4, FAM81A, VASP, KEAP1, RPA3, PNPLA6, SUPT6H, LMLN, RINT1, ZNF609, DUSP4, WSCD1, NFKB1, PENK, ST6GALNAC2, ANKRD40, ERBIN, ADAMTS2, MPO, FBXO9, ADCYAP1, PHETA1, FANCC, MID1IP1, RAD51C, C17orf58, OLFM3, FOXD1, ZNF169, HDAC9, TBX15, HECTD2, NECAP1, TAC1, PLEKHB1, SAMD1, EYA2, GIPR, XKR8, ATAD1, GTPBP10, BZW2, ZCCHC12, IKBKB, ESAM, SLC25A18, CDKN2C, HSPB7, SLC16A14, ZNF25, ZNF853, SIPA1, RAB42, COL6A2, GFAP, RCC1, LRP2BP, GCK, ZBTB7B, CPM, GABRA6, STAMBPL1, CCL2, GRIPAP1, PHF2, SMIM3, ZBTB47, HUNK, ZRANB3, GNA12, GIMAP5, MTSS2, COX15, PDHX, EMP3, CASC3, ZNF382, SLC25A3, DPY19L2, ZNF358, ZMYND8, GLI1, ARSL, NRN1, BRD3, RIMS1, SOX10, GDAP1, CPQ, MAPKAPK2, LRRC8B, ATP6V1E1, VEZT, SVOP, BCAM, NDUFA5, PPIP5K2, TRPC1, GARNL3, GPS2, GEM, ROM1, NES, TYK2, SKIC8, PCYOX1L, GPRASP2, PAK4, RIPOR3, CIRBP, EBF4, AGFG2, CACNA2D1, CHML, TNFRSF10D, RXRA, FAM3C, SSC5D, ELP2, DNAAF11, MT1E, HPRT1, ZNF711, DENND2A, PLEKHB2, SIX5, MEAF6, TRAPPC6B, ANO6, DZANK1, ZNF706, YES1, ADAMTSL3, TIMELESS, RAB2A, NKIRAS1, ISYNA1, RANBP1, UCK1, AMN1, F10, FCHSD2, SLC30A9, GRIA4, CALD1, LDLRAD3, SLC6A17, SLC16A6, SCAI, SLC25A26, GAD1, DLGAP1, KRABD5, MSRB3, MYO10, ETV4, EMC1, NAP1L2, SLC43A3, CERS1, TENT5B, ZNF652, FOXN3, BDH1, FAM107A, MATCAP1, ICA1L, HOPX, CLMN, TUBB2A, HSPB3, MT1F, RNPEPL1, JUP, NUDT21, CXCR4, PPEF1, RASSF8, MRPS25, FAM181B, PTPN21, HAP1, GRIK2, TRIM45, TMEM150A, STAG1, CLN3, TEAD2, MTMR7, PHGDH, IGFBP5, ZNF704, DOCK6, SUPT7L, TCERG1, SYNM, SCAMP2, EID2B, ITPKB, HTR3B, AEBP1, ANKRD13C, ACADSB, ZBTB42, HS6ST2, PIAS2, ZNF219, CHID1, POLD1, METTL25B, SGPL1, UBE2V2, ZNF184, MUC1, OGFOD1, DDIT4L, SLC25A46, MRPS30, MSX1, TRANK1, ZNF324B, MAF1, SYTL4, SMC1A, SPRYD7, NRSN1, TMCC2, MGAT1, MRPS35, IRAK2, PAFAH1B1, ZNF618, HMBOX1, RTKN2, CHCHD6, KIAA0930, YWHAZ, TRIM56, AGK, MAPK4, FANCE, DYNC1I1, RBM17, PLIN4, MCHR2, ZNF69, DYNC2LI1, HS1BP3, WDR75, NXPH1, PRKD1, TRAPPC4, NRIP2, TOMM20, RAB3C, NYNRIN, CDH13, CRK, EEF1E1, GRIA2, KIF1C, LEAP2, SPON2, C1D, ANGPT2, MAP2K3, PTTG1IP, LOXL1, CHDH, GAS2L1, JADE3, VMA21, PTPN3, KCNE4, ACTR6, PJA2, EHMT1, CNNM3, BEX4, CCKBR, RHBDF1, TECTA, BDNF, PLXNB1, MTCL2, CTCF, PPIH, C8orf58, NRXN3, C4A, AXIN1, SST, AGBL4, CMAS, ANLN, POGK, PADI2, THSD1, NWD1, SLC4A2, CTF1, GAS1, LIAS, SLC25A40, RNF216, COPS7A, SUN2, SPCS1, VGF, ME3, LYRM7, SDR16C5, PTH1R, DNAJC10, SPOUT1, MCM7, CERS4, TMEM17, FRMPD2, EVA1B, MITF, PFN2, RRAS, CFAP221, SCOC, ARAP1, RGS4, GPCPD1, PTBP1, CRB2, CCDC102A, WBP1L, ACSL4, GPR108, MTR, FYN, APLN, RGS7, VAT1, C3orf80, PLEKHF1, TFEB, RHOD, CHD4, SLCO4A1, TBC1D2B, SRD5A1, SMOX, DOP1A, ACTR10, MYSM1, NDUFA10, GPRASP1, PET117, OCIAD1, SWAP70, RASL12, ZNF540, UNC80, ZNF334, SLC39A11, COL27A1, PBXIP1, RAB29, TNIP1, SOX13, TMEM107, IQGAP3, GALNT11, NIPSNAP1, PCOLCE, TNFRSF12A, DDX23, STARD10, ZBED1, MARCHF8, GSS, WWTR1, ECE1, MTMR10, PPM1E, POU3F3, SERPINB6, USP47, BFSP1, SNRPA1, CORT, PPP4R1, TMX3, SMG5
Column: 41380_2021_1266_MOESM2_ESM.xlsx-Table_S2-Supplementary_Table_2_Significant_differentially_expressed_gene_s_in_the_total_sample_P_10-6
Caption: Gene expression was examined in post-mortem tissue from the prefrontal cortex area of 6**2**  Table S2

Paper: PMC8758485
